Paper: PMC4404685
Source: Rummagene, which extracts columns of genes from supplementary tables. Genes are given as human symbols even where the study used another organism, and not in the table's order.

Column: 13148_2015_78_MOESM1_ESM.pdf-0-Assay
Genes (8): CDH1, MT-ATP8, MT-CO3, CDKN2A, MT-ND5, MT-CO2, MT-CO1, MT-ATP6

Column: 13148_2015_78_MOESM1_ESM.pdf-1-Unnamed_1
Genes (5): MT-ATP6, MT-CO1, MT-CO3, MT-CO2, MT-ATP8
